Paper: PMC11266582
Gene lists read by software from the paper's tables and supplementary files (Rummagene). Names were converted to human gene symbols, whatever the organism studied; row order is not kept.

Column: 41598_2024_68108_MOESM1_ESM.pdf-0-Name
Genes (16): SCN5A, MEF2C, ISL1, KDR, KCND3, WNT4, GAPDH, HCN2, VEGFA, CACNA1D, NOTCH1, KCNJ12, MESP1, FOXO1, TGFBR1, PDGFB
